Paper: PMC12356129
Gene lists read by software from the paper's tables and supplementary files (Rummagene). Names were converted to human gene symbols, whatever the organism studied; row order is not kept.

Column: nn5c00706.nxml-1-content
Genes (22): TFRC, CD47, LAMP1, CD63, CD44, DNAH8, MUC1, EGFR, CD151, TSPAN7, GPC1, CD53, TSPAN6, ERBB2, CD82, ICAM1, CD9, CD81, GAPDH, HSP90AA1, LAMP2, CD37
